Gene lists read by software from the paper's tables and supplementary files (Rummagene). Names were converted to human gene symbols, whatever the organism studied; row order is not kept.

Genes (60): ALX4, AR, ASPM, ATN1, ATRX, ATXN1, ATXN2, ATXN3, ATXN7, BSCL2, CACNA1A, CACNA1D, CASR, CENPE, CEP152, CHD8, DMD, DST, EWSR1, F5, FBXO38, FUS, GIGYF2, GLI2, HCN1, HNRNPA1, HNRNPA2B1, HNRNPDL, HTT, IKBKG, JPH3, KIF7, LRSAM1, MED25, MYH9, MYO18B, NEFL, NKX2-1, PAXIP1, PCLO, PCNT, PEX13, PHC1, PLEC, PNKD, POLG, PRKCH, SASS6, SCN4A, SYN1, SYNE1, SYNE2, TARDBP, TBP, TFG, TIA1, TLR3, UBQLN2, WNK1, ZNF335
Column: 13062_2016_Article_134.nxml--Ensembl_gene_ID
Caption: observed are not due to genes detected using biased screens for prion-like proteins/genes (Table **3**)  Yeast-prion-like genes genetically linked to neurological diseases in humansaNucleic-acid binding/Transcription factor (PC00171, PC00218)ENSG00000104973ENSG00000112592ENSG00000204842Parkinson disease, late-onset, susceptibility to, #168600;Spinocerebellar ataxia 2, #183090ENSG00000085224ENSG00000089280Tremor, hereditary essential, 4, #614782ENSG00000100888ENSG00000160299ENSG00000182944ENSG00000111752ENSG00000198026ENSG00000052850ENSG00000066427ENSG00000140521ENSG00000156876ENSG00000169083Cytoskeletal protein (PC00085)ENSG00000066279ENSG00000131018Spinocerebellar ataxia, autosomal recessive 8, #610743ENSG00000151914ENSG00000008056ENSG00000133454ENSG00000166813ENSG00000178209ENSG00000277586ENSG00000054654ENSG00000100345ENSG00000138778ENSG00000198947Transporter (PC00227)ENSG00000157388Sinoatrial node dysfunction and deafness, #614896ENSG00000198734ENSG00000007314Myotonia congenita, atypical, acetazolamide-responsive, #608390; Paramyotonia congenita, #168300ENSG00000036828ENSG00000141837Migraine, familial hemiplegic, 1, with progressive cerebellar ataxia, #141500;Episodic ataxia, type 2, #108500;ENSG00000164588OthersENSG00000116001ENSG00000157212ENSG00000162928ENSG00000197386ENSG00000204120ENSG00000103995ENSG00000114354Spastic paraplegia 57, autosomal recessive, #615658ENSG00000120948Frontotemporal lobar degeneration, TARDBP-related, #612069ENSG00000122566ENSG00000135486Inclusion body myopathy wtih early-onset Paget disease without frontotemporal dementia 3, #615424ENSG00000136352Choreoathetosis, hypothyroidism, and neonatal respiratory distress, #610978ENSG00000145868ENSG00000152795ENSG00000154118ENSG00000168000Neuropathy, distal hereditary motor, type VA, #600794;Silver spastic paraplegia syndrome, #270685ENSG00000186472ENSG00000269335ENSG00000027075ENSG00000060237ENSG00000074047ENSG00000111676ENSG00000124788ENSG00000127838ENSG00000148356ENSG00000163635ENSG00000164342ENSG00000188021

Paper: PMC4960796
